Paper: PMC11137389
Source: Rummagene, which extracts columns of genes from supplementary tables. Genes are given as human symbols even where the study used another organism, and not in the table's order.

Column: main.nxml-Table_2-F3
Genes (13): AXIN2, BMP4, CXCL12, FANCL, FZD7, PDPN, PHF21B, RUNX2, RYK, SCD, TCF4, TERT, VDR
